Source: Rummagene, which extracts columns of genes from supplementary tables. Genes are given as human symbols even where the study used another organism, and not in the table's order.

Genes (5): IL2, CXCL8, IL10, IL6, IL5
Column: v1.xml-Table_2-Unnamed_0

Paper: PMC5125870
